Paper: PMC8792904
Source: Rummagene, which extracts columns of genes from supplementary tables. Genes are given as human symbols even where the study used another organism, and not in the table's order.

Column: Table_7.xlsx-TCGA_LUAD_upregulated_genes-Gene_Symbol
Caption: Click here for additional data file
Genes (827): RPL41, AOC1, SCIN, TSPAN6, HOOK1, PYCR3, SPINT1, RNASEH2A, C2CD4A, CYP24A1, CDCA7, XPR1, TACSTD2, GFUS, KIF20A, CLDN4, NET1, SFXN4, CASP6, PLK1, FABP6, FAXC, SPP1, LACTB2, MESP1, BCL2L15, FUT3, APOBEC3B, TSPAN5, CENPH, SOX2, LTB, GPR87, BCL9, TFPI2, ENTPD3, PDIA6, NEK2, TMC4, GOLM1, TYMS, GFRA3, DNAJC22, ALDH3B2, IQGAP3, TUBB2B, ATP1B1, EIF2AK1, FHL2, SKA3, QPRT, PKIB, LYPD3, PTRH2, KRT17, F2RL1, GCNT3, DSC2, CXCL14, GALNT3, COL11A1, MSH2, DNAJB13, FGL1, RHOV, ASPM, GGCT, PTPRF, HAMP, IL4I1, DEGS2, DLG3, MMP12, ERBB2, PFN2, BARX2, ARL6IP1, LCN2, TGFA, ABHD11, ARSL, FAM178B, ATIC, RTN4RL2, NAXE, SOWAHB, EPHB2, SIX1, OTX1, LAMP5, GALE, PLEK2, STEAP3, MROH6, MRPL3, CCNB2, KRT16, SACK1A, RRM2, RAB38, TMEM106B, TMEM177, ACY3, BSPRY, DTYMK, SLC52A3, TFF1, KRT19, SEMA4B, RPA3, CCL19, FERMT1, POSTN, COL1A1, SCG5, MZT2A, LRRC61, SBK1, GTSE1, RMI2, FNDC1, HGD, DDR1, CCNF, SPAG4, CDCA8, CDKN2A, VWA1, METTL27, POF1B, LRRC8E, CP, TFB2M, SORD, RASEF, SFXN1, TXNDC5, CFAP251, NIPSNAP1, CLDN10, MIF, MIS18A, NCAPH, CEACAM6, RAD51AP1, GSTA1, CEACAM5, NDC80, XDH, TOM1L1, PAK6, BDH1, B3GNT6, RAB25, NUF2, ITGA11, SIX4, FUCA1, OCIAD2, ITPKA, CKMT1A, PLEKHA6, EFNA3, PTGES, PIGY, DPP4, CENPN, PERP, BUB1B, PCLAF, TBX15, TESC, ALDH18A1, PPP1R14D, CCT3, PTGFRN, IQANK1, HJURP, PAICS, KDELR3, TMEM54, ARHGAP40, DHFR, BPHL, PLPP4, CA9, MTX2, RHPN2, TPD52, KIF4A, TRIM2, TWF1, SERTAD4, MMP7, PLA2G4A, GOLT1A, PRR11, GALNT4, UBXN10, ZDHHC9, GGH, STK39, EPN3, SHCBP1, STIL, CLDN3, ADAMDEC1, EXO1, AP1S3, CDCA2, FAAH2, PDIA4, SRD5A1, WDHD1, B4GALNT4, TNFRSF17, QPCT, KPNA2, CLIC6, PDCD2L, GALNT6, ADM2, SKA1, TFAP2C, MCM4, NME2, ORC1, MRPL24, TK1, PABPC1, ANLN, CTSV, PTP4A1, CKS2, NUDT1, TMEM92, ADGRF1, MAL2, RORC, UGT8, THNSL1, EPHX3, CDC45, HROB, LGALS3BP, MUC4, EPCAM, FOXJ1, BATF, LARGE2, PGM2L1, FOXA3, TTK, ASF1B, CCNB1, SPDEF, GOLGA7B, EEF1A2, TMEM14A, LIMK1, GJB2, MAGED4, CDH3, PITX2, C17orf58, FEN1, ETV4, CST1, CLDN2, SPC24, ENTPD8, DPY30, CXCL13, B3GNT3, CEP15, PLEKHN1, RPP40, ARHGAP11A, ITGB4, S100A2, PAX9, CENPU, CLSPN, TMED10, ECE2, CBLC, EFNA4, PLA2G2D, H2BC12L, CD79A, P3H4, PODXL2, TMT1B, NME1, H2BC12, MYEOV, MEX3A, ENPP5, CDT1, REEP6, VSTM2L, CFAP20DC, OVOL2, CCT5, CILP2, S100P, ERBB3, GEMIN6, CHMP4C, RAC3, PPP1R14B, HOXB7, MMP11, TOX3, GSKIP, FOXM1, PAK1, ARSD, FGF11, SLC41A2, SEZ6L2, ERGIC2, SAPCD2, RGS17, SEL1L3, KIF23, MYCBP, LY6K, RECQL4, SCAMP5, OAS1, PON3, INAVA, SNRPE, STAP2, SAMD10, KLHDC7A, CDCA3, KIF2C, DLGAP5, STYXL1, PCSK1N, UBD, STMN1, DCAF13, SNRPD1, HMGA1, KIF11, FBXO16, CEACAM1, PROM2, KIF18B, LAPTM4B, FA2H, AGR2, SPINT2, ILDR1, TMPRSS4, CTHRC1, CRABP2, MRPL12, CXCL17, C1orf53, HACD3, TUBB3, PSENEN, EFNA5, BUB1, TPBG, KRT15, CCNO, PRC1, COXFA4L3, ENC1, MMP9, SMIM22, SLC9A7, TUBA1C, ZWINT, RAD54L, JUP, SMIM31, MUC13, FANCF, IGF2BP3, UNC5CL, TMPRSS11E, NQO1, TFAP2A, NUSAP1, LOC102724971, MRPS23, MAD2L1, CDC20, MYBL2, COMP, HS6ST2, AP1M2, LRRC15, CXCR3, CEP55, FGG, STK32A, MKI67, MDK, FUT8, NCAPG2, HPRT1, RPL39L, THOC3, STARD10, OPN3, KIFC1, WNT3, RAMACL, GDPD1, TRUB1, LAGE3, GPX2, POLE2, CHEK1, CXCL9, PDZD11, SERINC2, LEMD1, IGFL2, PBK, DNAH2, ST6GALNAC1, E2F8, PMAIP1, STRA6, LDHA, SFRP4, LAD1, DIO2, POC1A, DCTPP1, BCAS1, F12, MARVELD3, ESRP1, CD1A, CD2AP, GRHL2, SLC44A5, TDRKH, SPC25, COL10A1, PRAME, MUC3A, IGLL5, C6orf132, EXOSC5, PTK6, MB, MELK, ARHGEF35, CD24, PKMYT1, GPRIN1, FAM3B, TMCO1, RALGPS2, UGDH, KPNA7, MMP13, LMNB1, SLC2A1, MNX1, H4C14, CCDC167, CABYR, RBBP8NL, PAEP, OVOL1, PAFAH1B3, BIK, EPHX4, XKR9, PITX1, RHNO1, CENPM, CDH1, RHOD, GALNT14, PLK4, METTL1, CENPK, TMED2, C2orf15, GPR39, MARCKSL1, CNFN, BZW2, FDCSP, GINS2, TEDC2, JPT1, OLA1, P2RY6, MET, BEAN1, THY1, MRPL15, ARHGEF19, PKP3, BRIX1, MCM10, CCL22, RNF43, GPT2, AGA, GMDS, SMKR1, ADAM12, TMEM9, SOX4, TNFRSF21, CANT1, MND1, PC, PLAU, OR2I1, HELLS, CKAP2L, CCNA2, AMACR, DBNDD1, PSMG3, SACK1H, NECTIN1, XAGE1B, MALL, EPHA10, LSR, LRRC20, PFKP, MUC20, CST2, PRPS2, CDK1, CADM4, ABCC3, ELAPOR1, ZACN, BOLA2, KIF26B, SPINK1, CMBL, NXT2, FUT2, JCHAIN, SULF1, CYP2J2, PPIL1, SLC27A2, NREP, BCAS4, MCM2, DSG2, ERICH5, TRIP13, CCNE1, FAM241B, TMEM184A, LY6D, PLPP2, CD27, CHIT1, PCP4L1, NHSL3, MRPS35, WNT7B, ERO1A, FOXP3, MSMB, CR2, FSTL4, GALNT7, LGR4, MUC21, TROAP, PCP4, PYCR1, PTPRH, XAGE1A, KRT8, KRT18, CDC6, TMEM63C, VPREB3, SPTBN2, TMED3, DNAH14, RASAL1, MZB1, SYT7, S100A14, UBE2T, IGL, PHLDA2, VWA2, CENPF, MISP, MREG, TMC5, CCL20, DEPTOR, SLC29A4, ANKRD22, MACC1, GREM1, NUP62CL, TPX2, PLS1, AQP3, NLN, SLC16A9, SSR4, EHF, DNAJC12, PRSS22, ST14, HKDC1, ARHGEF16, NOPCHAP1, SUSD4, CISD2, ZP3, CDCA5, SDC1, RBM47, NPM3, PPP1R1B, HABP2, VTCN1, BPIFB1, MAGED1, GSDMC, AMY1C, SUGCT, SRCIN1, AP1S1, SYT12, E2F1, TOP2A, FANCI, CENPA, MAP7D2, BMAL2, ESPN, LAMC2, ORC6, GAPDH, ADORA2B, IGFBP3, PLEKHG6, YWHAZ, HTR3A, NT5E, FAM111B, MRPL17, PRDX4, NECTIN4, HNF4G, MUC5B, BYSL, KRT80, H1-0, PRSS16, HLA-DQB2, STYK1, SLC50A1, BIRC5, PDGFRL, CENPW, PRR36, WFDC3, PIGU, IGSF9, KDF1, CKS1B, SRD5A3, TRIM31, SMPDL3B, ROMO1, CDC25C, ENO1, SPAG5, CLDN1, RHBDL2, TNS4, AK4, SPIB, CPXM1, KCNN4, TXNDC17, KCNK5, CENPL, GPR160, BPNT1, KCNK1, SMIM15, VSIG1, TLCD1, GOLPH3L, SLC52A2, SGPP2, CDCA4, LYPD1, AURKA, EGLN3, CD207, DEPDC1B, CKMT1B, FRMD5, PPAT, MICOS10-NBL1, NCAPG, KRTCAP3, BPIFA1, RCC1, SGO1, IRF6, MUC16, KIF12, ECT2, TMEM45B, PLD4, ANKEF1, SRP9, SLAMF7, GNPNAT1, DEPDC1, PHKA1, NMU, LGSN, CAPN12, CENPI, MRPS33, H2BC5, GJB3, STAT1, DARS2, GLB1L2, SLC12A8, DTL, KIF15, ELF3, GYG2, PSPH, DSP, PSAT1, GINS1, CHRNA5, FOXA1, UHRF1, PDZK1IP1, CDKN3, CHAF1B, MANEAL, YBX2, TONSL, SMIM14, PARPBP, COA6, PLEKHS1, P4HB, CDCP1, TNNT1, CXCL10, RAD51, TMPRSS13, BRI3BP, LAMB3, PIMREG, APOC2, SFN, H4C11, TFF3, SLC35F2, CCDC34, UBE2C, CDC50B, PTTG1, AHNAK2, SDHAF3, ASPHD1, DDIT4L, BOLA2B, FBXO32, AURKB, NGEF, UBE2S, COL3A1, SLC44A4, CT83, ISG15, TMEM33, HMGB3, SLC7A5, TSPAN1, FCRLA, UQCC2, HMMR, CRYM, TMEM132A, LYPLA1, COL17A1, TMEM182, WFDC2, MXRA5, GJB1, MAP7, SLC25A10, OIP5, DERL3, PRXL2A, SLC39A4, IDH2, MMP1, CXADR, MMP15, FCGBP, SLC39A11, PRSS8

Column: Table_7.xlsx-Upregulated_miRNAs_target_gene-Symbol
Caption: Click here for additional data file
Genes (256): RNF212, RB1CC1, FBXW11, CPNE8, ZC3H12C, MAP3K11, MTMR2, ANKRD23, BRMS1L, PCDHGC5, MYO18A, REEP1, SEC24C, GABRB3, FNDC4, DRP2, ZNF48, BAALC, PITPNA, ARHGAP21, SAMD8, MEOX2, PAPOLB, PCDHGA10, KCNN3, IP6K3, QTMAN, SPEN, SLC6A6, PRDM1, PCDHGA9, DENND5A, PCDHGA12, CSMD2, PCDHGA5, NICN1, CHGB, IFT80, SLC5A9, PCDHGB3, SNAPIN, ATP2A2, SLC39A10, NPNT, IGLON5, BCL7B, WASHC5, ATXN7L3, ZBTB24, KCNJ11, ELN, CHRD, PLTP, CAMK2N2, SEH1L, RMI1, LRRTM2, MAP3K1, PHTF2, PCDHGB4, BCL9, YTHDC1, PCDHGB6, ZC3H13, SLC4A4, P2RY14, GPD2, TSPAN3, IQGAP2, IFT22, PEG3, NAA30, MAP2, RIMKLB, IRS1, AMMECR1, CHST3, RTKN2, RAPGEFL1, SLMAP, NIPA1, PCDHGC3, NID2, ZNF793, YPEL5, PABPC4, ADAMTS17, WASL, GUCY2C, FGF11, METTL15, BDNF, DOC2A, CHTF8, MTMR6, EFNB3, SNURF, PCDHGA3, GNAO1, NCOA3, L1CAM, EDC3, SS18L1, ACVR1, LSM5, ARID1B, ELAPOR1, PTBP2, WNK1, NXPH1, DYNC1LI2, GALNT1, IRAG1, PCDH19, TSG101, FNDC3B, PRPF40A, KCND1, CDC7, AGAP2, ZNF516, ELMO2, DNAJB14, RAP1A, PCDHGC4, PCDHGB7, NEGR1, ZNF185, SEMA6D, EXT1, ARHGAP18, LHX4, GPR137C, PPP2R2C, BCL2L2, PRRG3, TAL1, SPAST, MED13, YLPM1, KCND2, IGSF3, BNC2, FBLN5, EPC2, ELOVL2, PCDHGA8, UVRAG, IKZF4, CHL1, CPEB3, TENT5A, CSMD3, ZBBX, PDE7B, TANC2, SLC35F1, PCDHGA1, NRK, NRP2, AMIGO1, PCDHGB2, GRPEL2, FUS, TENT5C, TMEM182, SLC39A13, PEX5L, VASP, LEMD3, SNX16, SLC2A10, NDEL1, KCNK1, ETV1, PCDHGA6, MAP2K1, IGDCC3, FGF2, ABCD3, CXCL8, FBXL20, MMP14, BBS5, SETD7, TP53INP2, DPP8, EIF2AK3, SLC38A2, ARFGEF1, LCA5, NR1H4, ST6GAL1, C9orf72, PCDHGA4, CD40, TRPS1, NSMAF, MEAF6, GNA13, NEUROG1, SASH1, MTUS2, EDA2R, RREB1, ANKRD46, PEG10, BCL2L11, NEXMIF, ZNF609, PCDHGA7, OTUD5, BEND4, SNX7, NPY2R, HTR2C, SDC4, NFAT5, WSB2, MAP3K3, ATXN7L1, PCDHGA2, ZCCHC12, PPP1R3D, PREX1, ZYG11B, ANP32A, PCDHGA11, FAM81A, NEMP1, ZNF449, CTNND1, PCDHGB1, SLITRK1, SEMA4D, ZNF318, SLC24A3, SLC4A1, TSC22D1, PRKCE, NUP153, VCPIP1, CHST14, TPT1, PSME4, MEMO1, SACS, TMEM267, BARX2, PIGK, TYW5, SRR, KIF18A, VTI1A, KCNA1, DCTN4

Column: Table_7.xlsx-The_ceRNA_network-mRNA
Caption: Click here for additional data file
Genes (5): BCL9, TMEM182, BARX2, KCNK1, ELAPOR1
